Paper: PMC7967145
Source: Rummagene, which extracts columns of genes from supplementary tables. Genes are given as human symbols even where the study used another organism, and not in the table's order.

Column: ijms-22-02773.nxml--Antigen
Caption: For detection of c-Kit, tryptase, chymase, SCF, CRH, CRH-R1, and CRH-R2 antigens (**Table 1**)  List of primary antibodiesCRHCRH-R1CRH-R2TryptaseC-KitChymasePCNAKi-67SCFAE1/3
Genes (6): KIT, CRHR1, CRH, PCNA, KITLG, CRHR2
